Paper: PMC12090731
Gene lists read by software from the paper's tables and supplementary files (Rummagene). Names were converted to human gene symbols, whatever the organism studied; row order is not kept.

Column: msystems.00202-25-s0010.xlsx-Table_S9-Table_S9_The_primers_for_qPCR_used_in_this_study
Genes (12): PDE4B, NOS1, ENPP3, PGM1, NME1, NOS3, GLS, GDA, AGMAT, NT5E, ALDH9A1, RRM2
